Paper: PMC10757076
Source: Rummagene, which extracts columns of genes from supplementary tables. Genes are given as human symbols even where the study used another organism, and not in the table's order.

Column: j_jib-2023-0013_suppl_001.docx-0-Gene_symbol
Caption: Supplementary Material Details  Click here for additional data file
Genes (65): ACADS, APC, APOF, ASS1, ATAD2, AURKA, CANX, CBFA2T3, CCL2, CDH1, CDKN2A, CDKN3, CEP55, COL16A1, COL7A1, CTNNA1, DAPK1, ECM1, FAT1, FAT4, FEN1, FNIP1, FOS, GALNT3, GSTP1, ID1, IGFALS, IGFBP3, KCNA3, KIF4A, LAMC1, LDHB, LPL, MCM4, MCM6, MGMT, NDC80, NEBL, NEFH, NUSAP1, NXPE3, OPCML, PRDM2, PROZ, RASSF1, RFC4, RNASEH2A, RRAGD, RUNX3, SFRP1, SHBG, SLC10A1, SLC22A1, SMAD5, SMPD3, SOCS1, SPINT2, TERT, TSPYL5, TTC36, TXNRD1, UBE2C, WFDC1, WIF1, WT1

Column: jib-20-3-jib-2023-0013.nxml--Gene_symbol
Caption: Of the 70 marker genes (Table S1), 17 were differentially expressed in HCV-infected cells (**Table 3**)  Differentially expressed marker genes in HCV-infected cellsCANXCDKN2A aCEP55COL7A1DSEFAT1FEN1FNIP1ID1MCM6NUSAP1PROZRARBRASSF1RFC4RRAGDTERT
Genes (5): DSE, FNIP1, PROZ, RARB, RASSF1
